Paper: PMC11512568 (part 2 of 4)
Source: Rummagene, which extracts columns of genes from supplementary tables. Genes are given as human symbols even where the study used another organism, and not in the table's order.

Column: iovs-65-12-40_s003.xlsx-LSC_higherthan_CEC-ID
Genes (1141): DIPK2A, LPIN3, HSPD1, MSN, TCOF1, JMJD6, KNTC1, C12orf75, CNTFR, ERCC1, RRM2, EXOSC2, KCNMA1, ZWILCH, LIPK, NEURL1B, RPS16, DSCAM, CEP128, IL6, NR4A2, CD164L2, ALDOA, SPRR1A, GJC1, FERMT1, KIF18B, MAP3K6, IL36G, CYP2C18, KRT24, ENDOU, MYH15, KLC3, GALNT18, ADAMTS14, ANKRD22, CTNNBIP1, CYP4F3, AMPD3, PLEC, TROAP, CENPK, SCD, MTHFD2L, CDKN2D, IRF2BP2, UPK1B, FANCA, HROB, RUMY2, DNMT1, ASF1B, CDKN2C, KRT5, SPTSSB, ANXA1, SACK1C, CYP51A1, NHSL1, TEDC1, HMMR, UAP1, CDCA3, RRAD, ARHGAP11A, LYAR, LBR, OTOP2, ITGB7, UNC93A, FAM43A, KCTD15, CDCA4, CIP2A, EXO1, KLK5, KLK12, ARTN, RANBP1, RPL22L1, COTL1, CDK1, CIART, DUSP1, IL22RA1, MYBL1, SCEL, RNF39, GTSE1, GJA4, ECM1, TMCC3, OVOL1, ABCG2, RFLNB, ACSS2, FGFBP1, ANKZF1, LDLR, KCTD9, KRT17, PLK3, FABP5, CFL2, CERS3, SLC1A4, TUBB2A, PCP4L1, VWF, MGLL, SPRR2A, GDPD2, CPS1, SYBU, NUMBL, TIPE1, TUBB4B, OSBPL6, MYBL2, RPSA, PDLIM2, RPS2, KPRP, TUBB6, IGF2, IL36RN, KLK11, MMAB, KRTDAP, KLK13, SERPINB7, BRI3BP, FOXQ1, ASNS, CA12, EEF1B2, LYPD3, NRN1, GAPDH, CENPH, ARHGEF39, ARL5B, EGR3, PPP1R13L, DTL, ABLIM1, BUB1B, ANP32B, STC1, WSB1, SNRPB, HASPIN, DSCC1, CKAP2L, GLTP, BLM, SHMT2, EMP1, MAP1B, LRP8, ETS1, KIF20B, CCNA2, KLK8, CKS2, SPRR2E, BARD1, MZT2A, SERTAD2, LRRC8C, ACAP1, NDRG1, CRNN, DPF1, CENPO, TIPARP, SLC16A1, AOC1, MREG, C8orf58, PGF, DDIAS, DIAPH1, TYRO3, BCL11B, BIRC5, SFR1, FAM111B, CAMK2N1, CYSRT1, ALOX15B, OIP5, CXCR1, CAPRIN2, DTYMK, SH3KBP1, GADD45B, GINS2, FBXO5, ROBO4, CDCA5, FXYD5, OTOP3, SACK1G, CDKN3, SUGCT, SEC61G, MT1E, FAM89A, ARHGAP30, PYCR1, TRIM9, SLC2A1, ABCC9, IER2, ALS2CL, MAB21L1, PAICS, NXPH4, MPP1, MAP2, CENPU, EME1, CCN2, C5orf34, RBM3, DIAPH3, MCM4, PPFIA4, CYP27B1, ID2, PYGL, CA9, SLC22A3, SLFN11, CDC7, PDCD5, ARHGDIA, KLK7, EML1, SGO1, H2AX, XRCC3, FOSL1, GYS1, MMRN2, EXOSC8, C18orf54, FAM131C, KRT14, EMP3, RAB38, FANCE, HYAL1, RNH1, ARHGEF1, PAX9, ZFP36L2, AKR1B10, JUNB, AFAP1L1, MCM6, RAD54L, NENF, NUF2, NUDT1, SLC2A3, NTM, COL6A2, RNF222, DHCR7, FGF5, KIF24, RPS8, CAMK4, TXNDC17, TNNI2, CSRP2, RHOB, ZNF732, RPL39L, RRM1, FOXM1, POLE2, HAUS5, MTSS1, KCNQ3, CCNE2, ZWINT, TSPAN4, GGH, ANO1, SLC44A2, GINS4, RFC2, NCAPH, KANK1, RPS13, TSPAN5, HMGN2, IL6R, GSDMA, SLIT2, UPP1, ASB2, FDFT1, TGFBI, ANLN, EGR2, ENO2, CCDC85B, IRX4, COBL, CDK2, ALDH1L2, TAGLN2, CDC42EP1, SKA1, LMO7, PMP22, EDAR, CLIC3, LEP, BCL2L12, FIRRM, MCUB, RNF141, PLEK2, MUC15, HERC3, AMOTL2, CCN1, SYDE1, RAET1E, PAG1, SERPINB2, RACGAP1, MAP3K20, ABI3BP, INSYN1, HES2, SH3RF3, CEP15, MKI67, KRT31, ACTB, KIF11, LDHA, BUB1, SULT2B1, KLF2, GRIA3, GJB5, PLP2, CORO1A, PHACTR3, ALOXE3, SOWAHC, VEGFA, GPR15LG, GOLGA7B, LMNB1, CENPX, CDHR1, EVA1B, ACLY, DPYSL2, BLVRB, CEBPD, KLF7, FST, ADCY7, ELOVL4, SERPINB13, NR1D1, KNL1, RDH13, PCK2, CWH43, TBX3, TMEM184A, SLC8A1, DYSF, DDIT4, SH2D5, TRAIP, FSCN1, PKP1, DONSON, H2AZ1, PINX1, TPM3, SH3GL3, PRNP, CRCT1, CHML, LGALS7, MCF2, NMU, FAM219A, NLGN4X, KRT16, SETBP1, FHL1, RFC5, LPAR3, CENPM, SPINK6, ZNF185, SCNN1G, AHCY, GJB6, EPN1, CLSPN, NPR3, MTFR2, FHOD1, BPIFC, JUP, PNRC1, TMPRSS11F, PCSK9, NPTX1, SPINK7, DKK4, SLC10A6, KIF23, ORC1, PIGA, SEMA7A, SH3BGRL3, CENPN, MTHFD2, SPAG4, PALD1, RAD18, KIF20A, MASTL, DSP, CDC25C, PLA2G3, KIF4A, BNIP3, SLC7A11, KLK10, TGFA, CDH23, PIF1, HJURP, LGALS1, ANGPTL4, AURKB, CDT1, ARHGAP29, ARHGAP33, SLK, CCBE1, BNIPL, PKMYT1, POP1, MXI1, MAP4K4, KDM7A, FARSB, CENPI, TRAF3IP3, NEK7, HILPDA, PNP, DEPDC1, RTN4RL1, DEGS1, LY6G6C, MCM7, CDC20, MVD, SERPINB8, PLAUR, MKNK2, WDR62, SMPDL3A, ADCY3, PPAT, BORA, ADAP2, CYB5R2, RPL14, PBK, MIMS1, PTGS2, RGS16, SHCBP1, RPL11, PPP1R15A, FOXN2, ARHGAP19, STX2, RASA2, HNRNPA1, PLK4, POLE4, PIMREG, CENPA, NLN, CD99, EDN1, SDR9C7, POLD2, FLNB, KIFC1, MFAP5, TRPV3, MALL, CCNA1, SLAMF7, PKP3, CDK5R1, DDX21, GREM1, BTG2, DYNLL1, PTTG1, EIF4EBP1, BHLHE40, TPRG1, IL1A, DLC1, TMEM154, DSG4, RPS6KA4, PMAIP1, SNCB, NCAPH2, TECR, TPX2, KRT76, TRIB3, PSAT1, IGFL2, VSIG8, WDR76, SACK1D, SCNN1B, INO80C, PIM1, IL24, FBL, MYADM, ZNF395, SERPINE1, ATF3, PHF19, RAP1GAP2, SEPTIN5, PER1, PLK1, TXN, PHGDH, CDH16, PRR11, TAGLN3, RGS20, SOX15, BDH1, WEE1, PARPBP, EGFL7, NLRX1, PGAM1, RAD51, PRDM1, PLCXD1, VSIG1, NCAPG2, MEOX1, DMKN, RGS4, KRT6B, CEP135, DLX2, MVK, ESCO2, RPS5, RASA3, AHNAK2, ANO4, STAC, RFC3, DUSP5, CAV1, PLD2, ANPEP, ZNF367, SPAG5, TUBA1B, P2RY1, FEN1, EPB41L3, CENPF, PERM1, CAPNS2, TNNT1, DLGAP5, TPD52, COX7A1, CLCF1, THBD, HMGCS1, APCDD1, HLF, PRIMA1, FLRT3, CDCA7, DBF4B, EIF5A, GAS7, PLAGL1, CCNB2, LOXL2, PTHLH, JUN, GPI, GNPNAT1, GINS1, STMN1, SLC6A8, PROCR, NSD2, IVL, MXD3, CIT, NID2, ZGRF1, FANCI, TPI1, HCAR2, TMEM79, EMP2, KNSTRN, FOXN1, UCK2, PCBP4, NPM1, IER3, GLI2, PPL, NT5C, GPRIN1, STEAP1B, SPRYD7, POC1A, IQGAP3, ERO1A, POU3F1, FKBP5, UBE2S, CYP4F22, DKK1, ZFP36, SORBS3, KLF9, LIPN, NEIL3, HAUS4, SCG5, LPAR5, FSTL3, NKPD1, CDCA2, E2F7, NDC80, KRT27, PYGB, PCLAF, TMEM97, TREM1, CDH4, CCNB1, CKB, DSG3, TK1, HIP1, AK4, STAMBPL1, F2RL1, SERPINE2, FUS, COXFA4L2, ALK, NT5E, TMSB10, CDC6, NCKIPSD, COQ3, ALDH3B2, EDN2, HES5, MTBP, RFC4, NCAPG, KIF2C, NUAK2, KLF6, POLA2, ATAD2, GJB4, LY6K, SLC6A11, ITGB3BP, AGPAT5, TM4SF1, TNNT2, EPB41L2, XK, CSTA, CALB1, GPC3, CBX2, HLA-G, FAM162A, EGLN3, MCM5, MAP3K8, SUV39H1, BNC2, PLCD1, IL20RB, CLDN17, COL1A1, RPS3, PPARD, MT1F, PPP1R3C, SLC16A9, HMGA2, NAV3, NYAP1, IGSF9, MID1IP1, ADRB2, ADD2, LGALS7B, SKP2, TLN2, RECQL4, KPNA2, HMGB2, BNC1, DBF4, PMFBP1, EGF, HAS1, ECT2, PNLIPRP3, RPL18, RAB3D, SLURP1, ETHE1, DEPDC1B, KIF22, UBE2T, MND1, MT1G, CSPG4, CENPQ, CDA, RAB3B, GADD45A, PRELID2, SMTN, TMPRSS11B, CMSS1, PDK1, GNB4, TNS4, TUBA1C, CCNF, TFCP2L1, TOMM40, IDH2, RPS21, TNXB, CEMIP, HR, SLC16A6, H1-0, GLDC, APLN, BNIP3L, ATAD5, ZC3HAV1L, FOSB, PRC1, BRIP1, FASN, INHBA, TMPO, IGSF3, RGS2, GRHL3, SEMA4B, TIMP3, HPRT1, BCAR3, CCDC15, EBP, E2F1, WDFY2, SPRR1B, IMPDH1, HK2, ARID3A, MAL2, ULBP1, FOS, CCDC150, RNASEH2A, MT2A, SGO2, DHFR, DLK2, PLCD4, ABLIM2, ERCC6L, KIF18A, TOP2A, FAM241A, PAQR4, FANCD2, MMP3, HOPX, SBSN, QSOX1, AURKA, NELL2, BAMBI, SPRY4, PRODH, RND3, HES1, NR4A1, ARLN, C1orf74, HPSE, SAPCD2, GPSM2, CEP55, LCE3E, MSMO1, KCTD11, SKA3, CITED2, B3GNT5, PGLYRP3, DNA2, VGLL1, S100A16, IFFO2, EPHA8, ANKRD29, EZH2, SPINK5, CALM3, TONSL, KRT1, KRT9, HIF3A, NOCT, PAQR5, SDC4, MCM3, CES2, LTB4R, TTK, HMGCR, EPB41L4B, SLC7A1, KIF14, RTKN, FDPS, TCF19, GDPD3, ADAM8, AHNAK, PFKFB3, SPRR3, KLF4, TICAM1, ESPL1, ENTPD2, NEK2, CD69, SPC25, UCN2, MUC22, ABTB3, SERPINB5, CKMT1B, DRAP1, BRCA1, PTGER4, CBLC, MT1X, ASL, P4HA1, SDC1, RPL21, ID4, CPVL, TH, VDAC1, SMS, CHEK1, LMNB2, RPL12, CRYBG2, MAP3K7CL, TMPRSS11E, KDM3A, KDELR3, NAGS, ZYG11A, ROR1, TUBA4A, LRRC59, NCAPD2, CLDN4, SH2D2A, VIT, METRNL, CKS1B, GPAT3, GAS2L3, KRT6A, CYB5R1, TRIP13, ASCL2, COL5A3, CXCL14, RNF223, POF1B, ARRDC4, CHTF18, TUFT1, RPLP0, ACOT7, CHAF1A, EVPL, TIPE3, BRCA2, SQLE, IDI1, ATAD3B, MAP2K1, HMGA1, DSC2, MAPK15, ADM, GARS1, ITGBL1, ETV4, A2ML1, ADISSP, PLEKHN1, NGEF, CENPE, CASP14, PRSS3, POLE, NLRP10, CD86, AXL, NR4A3, ITGA5, ZBED2, MELK, ATAD3A, ZNF750, IL33R, MNMIP1, ADAMTS6, IL1R2, PPP2R2C, DSG1, JPH2, EGLN1, GRHL1, PGK1, SMYD2, PITPNC1, CDC45, ADRA1B, ACAT2, TCAF2, POLQ, E2F8, KCNK12, VRK1, PRSS27, P4HA2, ASPM, JPT1, EPHB3, NUSAP1, SPDL1, S100A14, CPA4, UCHL5, TNFRSF25, PNCK, TEAD4, LAD1, ENO1, ADH7, PITPNM3, UBE2C, TAF1D, MOB3A, OXSR1, DNAH11, MCM10, CCDC18, TRIM7, TGM1, CAVIN3, ITPKC, HCAR3, DMC1, MIDEAS, PSMC3IP, MCM2, EXOSC9, MARCO, SLAMF9, POLR3G, KLF8, MPRIP, USP1, CSRNP1, ANKRD37, NRARP, CNFN, RAD51AP1, KRT3, SLC20A1, PLEKHG5, LRRFIP2, WDHD1, DSC1, CAVIN1, SIAH2, PSRC1, RBL1, MRTO4, IRAG1, RMI2, ORC6, HELLS, PFKFB4, INCENP, XRCC2, LYPD5, NRG1, ERRFI1, SFN, ATG16L2, PAQR6, NOS1, ALOX12B, SHISA9, SMC4, KIF15, PA2G4, MAL, GBP6, TNFAIP3, RGS10, KRT6C, S100A2, WDR54, AHDC1, TSC22D2, SERPINB10, PFKP, NIPAL1, GJB2, PLD5, RUMY4, CHAF1B, CEACAM19, MAD2L1, PRXL2C, LMNA, SFRP1, PTPRB, AUNIP, DDX39A, SNRPA, PXN, CREG2, GJB3, RAET1G, YWHAQ, SLC16A3, MYC, SPC24, AIF1L, SLC25A25, EGR1, TICRR, CDCA7L, GLB1L3, CDCA8, WNT3, STC2, CSTB, CARD10, TMEM40, RAET1L, INSIG1, CA2, ITGA6, DTD1, IL1B, TIPIN, ZDHHC18, CFAP20DC, TACC3, ITPRIP, PUS7, ALDOC, LGALSL, VIM, PPP1R14B, PKP2, CDC25A, MNT, ODC1, SPRR2D, AOX1

Column: iovs-65-12-40_s004.xlsx-scrambe_higherthan_shPAX6-SYMBOL
Genes (1293): TMPRSS2, POU2AF1, CALML3, PTP4A3, CRISPLD1, SMOC1, DEPTOR, FCHO1, BHLHA15, MDK, TSPAN13, AQP7, LIPH, ACSL3, SLITRK5, XRRA1, PARD3B, UCP2, ANXA9, IL4I1, AQP3, GCNT3, PPP1R16B, MUC16, MISO1, TMED3, RASSF2, VTCN1, CMYA5, NCF4, SERPING1, MUC3A, TBC1D30, NUDT12, CSF2RA, FCRLB, IL12RB1, RBM47, DTX4, SARAF, LUM, TMPRSS11D, POGLUT3, CPNE4, ST3GAL4, SLC1A1, FAM110C, ABLIM2, TMEM169, SELENBP1, TPK1, SIRPB1, KCNK15, CYP4F11, NTRK2, TYW1B, CAND2, EDA, CST3, HSD11B1, TSTD1, DGAT2, RASSF6, ST6GALNAC6, AHCYL2, DRC10, COX7B, FAM8A1, SPTLC2, CHST6, SLCO4C1, QPCT, HVCN1, SMIM1, CLDN8, LAMP3, BCO2, TRIM6, SLC7A4, NPHP1, TNFSF10, EHD3, MGST2, COMP, CTSS, COX7A1, ALOX5, ZNF433, NPTXR, CD55, GLRB, MAOB, ATF7IP2, DMRTA1, LCN2, SELENOP, PIGR, TENT5C, HKDC1, KIAA0513, PLEKHS1, LY75, UNC5D, ASIC1, RAB17, L2HGDH, RAB5IF, TCN2, CD4, RNASEL, KLF5, SECTM1, HID1, RIDA, EPB41L1, LRFN1, PSMB8, SDHAF4, TMEM243, TRIM68, USP46, FUT6, TCEA3, CASP10, FAM3D, WNK2, PARM1, COQ5, CECR2, NQO2, MOGAT2, TSPAN6, MYEF2, SLC27A2, IPCEF1, SNTB1, ARL11, STAT4, KLK11, SLC15A2, ACADSB, PGCKA1, TRIM31, HAMP, MAPK13, MAP2K6, C1orf210, MYO5C, EVA1C, SC5D, RASA4, DBT, LPCAT4, MYLIP, THAP10, SLC51A, CAMK2A, SERPINI1, ALDH1A1, CHMP5, CCDC69, PKIB, TMEM200A, SHROOM1, MILR1, ARHGAP20, SLC44A3, CD86, SLC22A17, GLUL, PTPN3, SLC39A11, ABLIM1, KRT3, TMEM37, REM2, CBR1, PRRX2, FBXO6, SORBS2, GPR150, SSPN, MYO7A, CYSTM1, ABCG4, NRN1, CLIC5, FGF12, TLCD1, BARX1, ANKRD35, SUCO, PIK3C2G, TMTC1, FABP4, EPHB6, NCKAP1L, HES5, TLCD4, LMAN1, SAT1, ALPL, CST2, NME4, UNC5B, ARHGEF26, SLC12A6, ASAP3, TMEM38B, FBXO27, MACROD1, N4BP2L1, GPRC5C, RAB27B, PRR29, MEIS1, C1orf198, ABHD3, YPEL2, TSPAN1, SCGB3A1, CST5, DPYD, PRR5L, DPP6, RAB25, SLC7A2, PHYHD1, MTLN, EPB41L4A, BSPRY, KCTD8, KIF21A, SGSM1, HLA-A, ZBTB7C, CRLF1, FBF1, PLIN2, PRXL2B, MYEOV, GLYATL1, PERP, OGFRL1, CYP2E1, PIP, MGARP, RMI2, MTARC2, ATP10B, PTK6, SVOPL, MROH8, IFITM2, NHERF1, VAV1, SMCO4, SP140, C6orf132, LRMDA, GPR37L1, ANGPT1, RALGPS1, PTPRZ1, KCNC3, CFD, MUC21, FYB2, CFAP46, PHETA2, ARHGAP40, LRRC26, DTX1, OSBP2, TRPV4, S100A12, TMC5, GABRQ, AMTN, ACKR4, ACE, MOCOS, PLBD1, SLC6A9, SH2D3C, PRR15L, KCNS3, NFAM1, PPM1H, KRT39, ROR2, GCNT1, COBLL1, KLHDC7A, LYSMD2, MAB21L3, MID1IP1, SDC1, SLC29A1, SHMT1, PSCA, GUCY1A1, FMO4, CLDN16, PTPRN2, CERS3, ATP6V1G1, RAB15, HHIPL1, SLC37A1, KIF24, PIWIL2, RSPH3, TMEM53, HLA-B, EGFL6, MAPK10, DENND2A, RFK, ALKAL1, GDF11, KLHDC7B, POU2AF2, NCALD, HYKK, SHOX2, BRINP1, IFITM1, TACC2, BMERB1, FAM149A, GPRIN2, PHGDH, LRRK2, TGM2, FAAH2, FGFR2, SOWAHA, S100A4, SLCO4A1, PEX6, EPHX2, TRIM69, OAS1, EEIG2, C17orf107, FUT3, MALL, SEMA3E, BANK1, BEX2, GPX2, MOSPD2, CA13, MFSD6L, PADI1, TP53AIP1, KLHDC9, DNMBP, ANGPTL7, SRRM3, AGFG2, CTSB, BRCC3, JDP2, CEP70, HEATR5A, ITIH5, GBP5, ISG20L2, PON3, CHCHD10, COL21A1, KLHL14, GRAMD1C, KIF21B, GBP4, CKMT1B, EFEMP1, SCARA3, HOPX, SPP1, EIF4E3, LAMB4, SLC26A4, RYR1, ARMCX2, CPM, SPAG1, BCL3, CDH6, SH2D4A, SPECC1, CLIC6, BCL2L14, PTPN18, DHCR24, RORC, NUP210, CEACAM3, INSL4, ILDR1, ASS1, C8orf74, SACK1A, DPYSL3, EPS8, CARD11, IDO1, RMDN3, CGNL1, FDCSP, NAPRT, TMEM125, CYP2J2, AKR1A1, SLC35A3, SPTBN2, B3GALT5, PIK3AP1, ARRDC3, PPM1M, TMEM144, HNF4G, B3GNT8, VSIG2, SAMD9L, FOXO6, B3GNT2, MBOAT2, SERPINF1, SYT17, FIBIN, RRAGD, TLR3, IL7, KMO, ZNF593, LRP11, TLR4, ABCC4, SYTL5, CYP4X1, PMEL, RNF170, KBTBD11, RAB6B, EHF, MBNL3, ARHGAP27, ALDH3B1, HLA-E, HILPDA, ABCD1, IGFBP5, ZNF648, SLC5A8, ZBP1, SKP2, NQO1, CPAMD8, RAPGEFL1, ARL6IP1, AOC1, CYP27A1, RCAN2, CBX7, LYPD2, MSLN, CDC42EP5, A4GALT, PODN, VWA7, IKZF2, GMDS, LEMD1, MT-ND6, HSD17B14, FXYD3, APIP, CCDC88B, SPATA6, ALOX15, FGF13, MUC15, AANAT, PLS1, S100P, ACHE, CLGN, TBXAS1, HFE, NCMAP, IRAK3, CCDC60, ARL4D, GGT6, SGSM3, CAPZA1, POU2AF3, MCCC1, ABCB11, UBXN10, NANS, SLC34A2, ADSS1, DNAI4, IL20RA, GK, MYH14, COL4A4, NAP1L2, CENPM, OSCP1, MCF2L, IL34, MAST3, B3GNT6, CYP26A1, E2F8, FUT2, CALCRL, HPGD, SMPDL3B, SLAIN1, TBL1X, ENTPD3, TACC1, POLR2J3, HGD, CAPN13, WARS1, SFXN2, VWF, FUCA1, PTN, RTP4, PLAAT2, LZTS3, RBP7, SECISBP2L, HK2, ATAD2, GGT1, KRTCAP3, TNFSF13B, ICA1, PDE6B, PLLP, ENPP5, SCNN1A, BAALC, TMEM221, UBE2L6, ERO1B, SLC2A4, SOX21, IRF5, PDE4A, SEMA3D, QPRT, CASKIN1, VNN2, LPA, VSIR, SORBS1, NPL, LRG1, CFI, CLDN3, TDRKH, LIPE, ELF5, FPR1, IL10RA, HMGCL, CD7, FLVCR1, PLTP, TMEM45B, SAA4, EEF1AKMT3, CAPN5, NSUN7, BMP4, TXNDC12, FEZ2, HSH2D, CFAP300, PPIL6, GPR160, DHRS9, PRAF2, FES, ELOVL7, COBL, PDZK1IP1, SYTL4, TNFRSF11A, FGFR3, PLCH1, SLC50A1, NDN, GMPR, CALML5, SH3BGRL2, SLC2A10, SEMA4D, SCIN, RNLS, DCK, TMEM116, C1orf226, GPD1, FBXL14, CTPS1, MMEL1, HEPHL1, BARD1, TOR1B, RIPK3, PROS1, RGCC, RASSF5, SACK1C, IQSEC3, FBP1, LXN, CCDC33, STEEP1, SERINC2, FAM169A, GOLM1, PPBP, NTN1, GSDMC, KRT2, APOE, CYSLTR1, PDK4, BLNK, FAM131C, ATL1, TFPI, NPNT, MAP1LC3A, ICAM2, ACSL5, KRT13, STAT5A, IFI44, BCL2L15, SNAPC3, APOBEC3G, AK7, FCGRT, GCA, TTC22, CNNM1, NUPR1, NOS1AP, LYN, ISLR2, FBXO36, PLEKHG7, BEND5, FAM131B, TMEM229B, UNC93B1, SHISA4, ARHGAP44, FRK, MARCO, TBX19, CYB561, DOP1B, SLC16A11, REN, BCO1, BID, NDRG2, CASP7, SEMA6D, RGS5, IL1RN, ZNF503, CD177, MUC1, LMLN, PRKN, TTC39A, RAB27A, MTNR1A, ELOVL4, C1GALT1C1, TAPBPL, GNA14, SMIM15, SRPX2, FRMD3, SMAD9, DBP, FRRS1, PECR, FA2H, SPDYE3, ASAH1, LSP1, RIMS2, CENPW, APOL1, PLEKHB2, CXCL17, CEACAM6, BAG1, KLHL30, APOBEC3B, DDX60, SLC44A4, FBLN2, EYA2, STOM, TSKU, TRPV6, GDPD1, ACOT13, MMP7, SCCPDH, DUOX2, ASPH, PIK3CG, ABCD3, UPK3B, CAPN14, LGALS9, MUC20, TRPM8, EGF, PPP2R2C, PLEKHH1, SAA1, BST2, KRT15, TMEM62, HLA-DRB1, TLL2, NKAIN4, NAPG, DDAH1, KCNJ5, SLC35G2, SCN4B, ESPNL, SPTSSB, PRDX1, PAX6, MPP7, KIT, PLA2G4A, PRRG4, TP53I11, EPS8L3, PGLYRP4, CTBS, RP1L1, POU2F3, PELI2, GPM6A, IL10RB, BTBD8, MET, MTARC1, THRB, NME5, CYP39A1, ALDH5A1, GUCY1B1, ENDOD1, STYK1, XDH, IFI27, HLA-F, PLEKHB1, PSMB10, MUC4, PCGF5, IRX6, TRMT1L, MYRF, CHL1, RND2, HSPB1, SPOCK2, CHRM3, NEK4, PINLYP, HSD17B2, C1orf115, TRABD2A, POU6F1, LITAF, BTN3A2, KCNE3, BCAS1, GATA5, TLCD2, GALM, NAGS, PRSS27, B3GNT3, GALNT5, MMP12, PPP1R12B, RENBP, DOK1, TPD52, P2RY1, GSTA4, FOXP2, TXNIP, DIO2, MAGIX, RNASET2, ANKRD46, SLC16A7, TNFSF12, SYK, ARFGEF3, ALDH3B2, SLC4A4, LPAR1, B3GNT7, CLDN10, CPE, BTC, SRPRA, GRTP1, WFDC2, S1PR1, ETFDH, CNTNAP3B, HOGA1, TCN1, KCNQ1, CRNN, TRIM2, KCNK1, KRT40, DKK4, CNGA1, SLC12A7, LGMN, ADAM28, IRF1, JCAD, APOL6, CHN2, MUC13, NRXN3, PSG1, FUCA2, GRAMD1B, ACP5, MAL2, MB, SORCS2, FAM241B, ATP8B1, GDF15, MGAT3, ICOSLG, GCHFR, ADH7, FUOM, TTC38, SLC13A2, MX2, NAGA, GPR143, PPP1R3C, H1-0, SOSTDC1, CYP4B1, P3H3, S100A9, CHRNA7, GDA, FDX1, ATP6V0A4, RASEF, ESRRG, ERBB2, NUAK2, STAC, KCP, EDARADD, ISOC1, CXXC5, PLAAT4, GRIN2A, FAM120AOS, AGR2, SLC60A1, SLC12A8, CXADR, SEMA3A, CRYAB, LGALS9C, CYRIA, CIT, BMP3, B2M, FER1L6, GUCY2C, SAA2, MMP1, SCD, CCDC160, CLU, HMGN5, GSR, MAT1A, B4GALT4, GRID2IP, USP44, MKX, TRIM56, PRKAA2, BBS12, EPHX3, CACNB4, CNNM4, PNMA8A, PRKCD, ADD3, GLRX, RAB29, KRT12, WFDC5, BEND7, CHST4, CREB3L1, FOXA3, COL4A3, SUOX, CYP4V2, HERC6, RNF180, LGALS7, RGMA, SLC5A1, SEMA3F, CEACAM7, CFB, N4BP3, DUOXA2, BTN3A1, LRRC4, ZNF883, ARSI, C2CD4A, E2F2, TEC, ERMP1, SYT7, AGMAT, GNS, TC2N, APOD, HLA-C, SLC2A8, PRC1, MCU, SERPINB11, RBM11, BMP7, FABP5, PPM1K, ERICH5, PAIP2B, OTULINL, CEACAM1, TNFRSF10C, UBXN8, TM7SF2, APOL3, POC1B, ERN2, FAM174A, SLC16A14, JAM3, CD40, TMPRSS4, ALDH6A1, S100A8, NIPAL4, APOBEC3D, TXNRD1, CCNO, METTL27, PRSS8, HSD17B8, PREPL, TMEM54, MOCS1, LGALS9B, ATP23, ADORA1, MKRN2OS, MAP6, TJP3, HPS5, TLE2, SDCBP2, BEX4, HM13, DHTKD1, TMEM200B, SESN3, SYTL3, NAMPT, CLINT1, VPS41, EMX2, RASAL1, SIX1, ATP13A4, FAM107A, CRPPA, RASGRP2, NOMO2, PPARG, TMC6, SLFN11, MICAL2, LRRC20, RNF150, FMO1, HRH1, ANGPTL2, ACER2, CDC50B, IFI35, CHKA, RNASE6, GALNT14, MPZL2, RAET1E, ACSS2, BTN3A3, CXCL14, PLA2G4F, CCNA1, BAK1, IFI6, REPS2, ALDH3A1, MOXD1, STEAP4, PRXL2A, CCNDBP1, ETNK2, IL19, EML2, TSPAN33, NME3, CARD16, MIGA1, NDNF, DAPK2, GBP3, PIGZ, EBF4, GPD1L, SDCBP, IGFBP2, CCK, CTSV, LMO2, KRT78, MST1R, MT1G, TMEM182, TSC22D3, TLR5, PARD6A, BCHE, PSMB9, SMIM14, MMP10, CATSPERB, CCN6, TMPRSS3, MYORG, GCH1, NOX1, NBEA, LRRC25, PKN1, PTPRH, SLC52A3, WDFY4, HIF3A, ANKRD36C, TMEM74B, TSPAN12, SIAE, ETV7, DMTN, CORO2A, GNAL, PDE9A, MPZL1, LARGE2, MCTP1, SPOCK1, MAGI3, GALNT12, RPS6KA5, TSPAN3, GPNMB, TUBAL3, APBA1, SCNN1B, CYP24A1, SIX4, TMIE, SPAG16, IL15RA, NCCRP1, SLC9A2, MSMB, RAP1GAP, STK17B, NOS2, POLR3K, RAI2, ISG20, TMEM135, NIPAL2, CHPT1, CFAP53, ACSS1, DNAJA4, ACADS, FOLH1, IL1R1, SLC6A14, DRC8, HDAC11, CD46, INSR, ADGRE2, TSPAN2, HS3ST6, DUSP5, CRYL1, BMPR1B, RAB37, TSLP, SULT1B1, FAM174B, CLCA4, SPRR3, FCGBP, SGPP2, KLF15, PGD, MDGA1, OAS3, DOCK8, C2, PIK3IP1, ALDH1L1, CTSC, SHLD1, DAPL1, AIDA, TMBIM4, PPFIBP2, SV2A, CHP2, ALDH3A2, UPRT, PAX9, FN3K, ELF3, GOLT1A, PRSS22, ADGRF1, C20orf202, SLPI, PCARE, SLC35C1, CMTM8, GALNT3, TMEM165, PEX11A, IMPA1, PIK3C2B, PIPOX, GPR108, BATF2, SMCO1, EMC9, MERTK, ADGRL2, GPCPD1, CEACAM5, RAB19, SLC39A2, PDE4C, PAQR8, COXFA4L3, MSI1, ENPP4, PRSS12, RETREG1, ZNF439, TBX6, ADRB1, SEMA5A, CPD, TNXB, TGFB1, PADI2, THEM6, TMEM273, NMNAT2, CTSO, ABO, LYPD6B, PHLPP1, ACE2, CHEK2, EMB, MITF, C11orf96, VWA1, SYNGR1, VASN, UPK1B, GNE, APOBEC3A, UNC13B, SLC6A20, GRHL3, SELL, IL13RA2, TMEM184A, PTCH1, TGM5, PROB1, HMGCS2, KIF13B, GDPD3, CREB3L2, SLC40A1, PRX, SMIM5, NAP1L5, OSR2, FAM107B, SLC2A13, MID2, C14orf132, LGALS3, ALPK3, NUCB2, TMCO4, MINDY1, HPN, XBP1, LHFPL2, VPS37D, SMIM30, PMS2, PPP1R3G, SLC7A8, DIP2C, ACACB, LGALS8, STS, ADA2, ARL1, TMEM156, ZNF107, EHHADH, BDKRB2, CP, HLA-DMA, AQP5, PARP15

Column: iovs-65-12-40_s004.xlsx-scrambe_higherthan_shPAX6-ID
Genes (1285): THAP10, SAMD9L, CAND2, BID, DCK, SAA2, CREB3L2, SLC35G2, NPNT, TMC5, PLAAT4, CFI, PPM1M, PKIB, CCDC60, FBP1, MIGA1, ARHGAP27, DAPK2, SVOPL, C20orf202, BCHE, SLC16A14, PHGDH, RIPK3, SHISA4, PAX9, ARMCX2, SGSM3, TMEM62, LGMN, S1PR1, NOX1, OSR2, TMED3, JAM3, CALML5, ANKRD35, CLINT1, SOX21, PIWIL2, PARM1, POLR3K, CPAMD8, HILPDA, PIK3C2G, APOD, FAM174B, SLC2A8, IGFBP2, RAP1GAP, GDF11, TP53AIP1, NUPR1, CLDN16, MYO7A, CTSS, FIBIN, SLC7A4, MSLN, SMIM10L2A, ACADSB, MTNR1A, KCP, ASS1, QPRT, SLC39A2, NOS2, NME3, CTSB, IRX6, E2F8, TRIM68, ADD3, TMIE, ADRB1, PADI2, CBR1, MAL2, STEAP4, TACC2, PTPN18, ALKAL1, TP53I11, DAPL1, CHMP5, GCNT1, C1orf198, GATA5, RORC, KCNJ5, HMGCS2, GRTP1, GBP3, TMEM45B, CNGA1, UPRT, DGAT2, MCCC1, NCCRP1, BTN3A2, PPBP, TMEM144, ARL6IP1, OSBP2, DMTN, TMEM200B, CEACAM6, FDX1, CFAP53, ZNF883, AIDA, SGSM1, SLC44A3, MITF, PMEL, CEACAM3, ELOVL4, CCDC33, REM2, FABP4, PMS2, GNS, GRAMD1C, LEMD1, CLCA4, TBXAS1, SERPINF1, TCN2, GRHL3, MOSPD2, HPS5, PRRX2, XDH, TMPRSS3, CXCL14, CA13, SYTL3, CEP70, BRCC3, TRMT1L, TRIM2, RAB37, KCNK15, MUC1, TMEM37, LIPH, MOGAT2, BTN3A1, SLC4A4, MAP6, SPAG16, NRXN3, PDZK1IP1, CAMK2A, DENND2A, ARHGEF26, QPCT, SHOX2, GPD1, ZNF107, PAX6, SULT1B1, MARCO, ATP23, SACK1C, FBXL14, CRISPLD1, NAMPT, TLCD1, NOS1AP, CIT, PRSS8, TMEM116, NCF4, FDCSP, ARPIN, KLHDC9, NUP210, HRH1, SLC6A9, BEND5, HLA-DRB1, ISG20, PPFIBP2, RSPH3, INSR, GNAL, SYT17, GALNT5, GPRIN2, AOC1, ASPH, PRKAA2, LRRC26, HSD17B8, CCNO, JDP2, LITAF, KCNE3, TXNRD1, KRT12, COL4A4, HKDC1, RBM11, SPDYE3, CYP2E1, CORO2A, PIK3CG, STEEP1, KIAA0513, ACACB, SEMA5A, ATP13A4, NBEA, TGM5, S100A9, CHN2, PLA2G4A, UCP2, UBE2L6, NDN, EPB41L4A, N4BP2L1, TPD52, ARL4D, NPHP1, EPHX3, RALGPS1, TMEM229B, CYB561, NIPAL4, MAGI3, SORBS2, PSMB9, CHL1, DDAH1, LRP11, MTARC1, MYEF2, CCDC69, MST1R, GRIN2A, IFI35, SV2A, APOBEC3G, BAG1, CYP4X1, CST3, TRPM8, IL1R1, B2M, SH2D4A, PCARE, FBLN2, RIDA, DPYSL3, CGNL1, MUC3A, SSPN, ANGPT1, ABCD1, IKZF2, APOL1, MPP7, MUC13, MKX, SERPING1, LRMDA, SLC5A1, POGLUT3, STAT5A, IL12RB1, AQP7, BMPR1B, TJP3, EFEMP1, CLIC5, TMEM135, TNXB, PPIL6, RNF170, EMC9, LPCAT4, BLNK, SLC29A1, EGFL6, SELENOF, GALNT12, EPHB6, NDRG2, ARRDC3, FUT2, NPTXR, BARD1, PIGZ, TMEM53, CYP4B1, TTC39A, ERBB2, PLA2G4F, SIAE, ALPL, RMDN3, TLL2, PRXL2B, EDA, SNTB1, RCAN2, GCH1, MALL, ATAD2, PSCA, FPR1, SRRM3, RETREG1, POU6F1, PTPRN2, RND2, SAA4, BHLHA15, MUC4, SAA1, DNMBP, SMIM15, DKK4, BEX4, ACER2, KRT40, PDK4, SLC34A2, BST2, WDFY4, MYRF, ST6GALNAC6, DBP, CBX7, VTCN1, LRRK2, MACROD1, PLS1, RAB25, TMEM54, SEMA3F, C2CD4A, LRRC20, AKR1A1, PHLPP1, FCRLB, RGCC, S100A12, TSPAN6, APOL3, EPS8, KRT15, COBLL1, PPM1H, TSPAN33, ALDH1L1, BTC, SIX1, MAPK13, C14orf132, ERO1B, ADGRE2, FEZ2, KIT, B3GNT2, AGMAT, MERTK, VPS37D, CHEK2, FCGRT, PRSS22, BMP3, SELL, FUT3, MGAT3, RRAGD, FAM131B, MTARC2, C2, DRC8, ARFGEF3, B3GALT5, TRIM31, RNASE6, REPS2, GPR160, KBTBD11, RBP7, TCN1, SMCO4, VSIG2, GMDS, IRAK3, ALDH3A2, SLC44A4, IRF5, IL20RA, TMEM38B, PGLYRP4, RAB27A, ABLIM2, ALOX15, RAB5IF, RNF180, KIF21B, TMPRSS4, SDCBP, SLC35A3, TMEM200A, EMB, ICA1, IL4I1, TSPAN1, HSD17B14, ABCC4, SLC15A2, KLHDC7B, RNF225, SACK1A, FAM169A, ANGPTL2, MCF2L, ALPK3, CEACAM5, ABHD3, CYP26A1, CRPPA, APOBEC3B, CENPW, TBX6, MAOB, CFD, IDO1, PRX, CYSLTR1, SGPP2, FUT6, ISLR2, CERS3, SPTBN2, MB, ANGPTL7, MOCOS, HDAC11, PRR5L, PLEKHB1, ICOSLG, HNF4G, USP44, TNFSF12, GPNMB, ALDH1A1, NUCB2, PRC1, BCL2L14, DIP2C, FAM110C, SHROOM1, KIF13B, PPM1K, COL21A1, AQP5, ELF5, PLEKHG7, FAM149A, ISOC1, IFITM1, SLC27A2, POU2AF3, DUOX2, CASP10, PINLYP, PRKN, COMP, NAGA, NKAIN4, VSIR, ST3GAL4, TRIM69, SCNN1A, LRRC4, SLC1A1, PTP4A3, MYO5C, SH2D3C, GALM, ARHGAP20, TMBIM4, SLPI, LGALS3, APOL6, LMAN1, SP140, HIF3A, ZNF433, EML2, RNF150, MBNL3, TLR4, KIF21A, RENBP, METTL27, HFE, MTLN, KMO, PLEKHS1, TDRKH, RAET1E, GRID2IP, LY75, RMI2, NANS, PIP, CCNDBP1, GDPD1, EVA1C, ADH7, SERPINB11, APOBEC3D, PEX11A, DPYD, HVCN1, SLC2A4, CYP24A1, FRK, BTN3A3, DIO2, PLLP, EBF4, GGT6, GLYATL1, CYP4F11, SELENOP, PTK6, GPR108, CHST6, TSPAN13, SEMA3D, FAM8A1, GDA, SPRR3, IGFBP5, TACC1, FAM241B, ACADS, PON3, CD55, PKN1, MOXD1, FAM107B, KLK11, DPP6, RAB6B, SLC12A7, PROS1, DDX60, CLDN3, ACP5, ALDH5A1, ATP8B1, MX2, DOCK8, BCO2, S100P, DEPTOR, IL34, ARHGAP44, PHYHD1, LYPD2, ABCD3, PRR29, CEACAM7, TTC38, H1-0, ADGRF1, AANAT, MUC20, FBXO27, CFAP300, TSC22D3, SLC7A2, MISO1, ITIH5, VASN, TOR1B, CYSTM1, COBL, ALDH3B2, EDARADD, ABCB11, ZNF439, MAT1A, ASIC1, GPR150, PGCKA1, HSD17B2, TSTD1, FES, SMIM14, ANKRD46, TMEM273, MMP10, C1orf210, CDC42EP5, SLC13A2, ATF7IP2, NCKAP1L, CXXC5, KCNS3, FGFR2, LYSMD2, RGS5, OTULINL, FUCA2, LYPD6B, HID1, CD7, RAI2, GCA, PLIN2, DOP1B, ARHGAP40, HK2, SYTL5, UNC5B, CRYAB, SARAF, TC2N, PPP1R3G, CD4, CAPN5, FRMD3, CALML3, CNNM1, SUOX, POU2AF2, FBXO36, SOWAHA, XRRA1, TAPBPL, LXN, CXCL17, PHETA2, BDKRB2, PRR15L, GDPD3, LCN2, SCD, FA2H, GRAMD1B, SECTM1, NAP1L5, CDH6, NAGS, PIK3AP1, EHF, BANK1, COXFA4L3, HYKK, MYH14, VPS41, KLF15, IPCEF1, HLA-DMA, TPK1, GALNT3, ABLIM1, GLRB, THRB, MT1G, MDGA1, CRLF1, FBXO6, ETFDH, PDE4A, OGFRL1, HM13, SRPX2, AQP3, PDE9A, PSMB10, HOPX, GPRC5C, BCAS1, DTX4, C1GALT1C1, STOM, MAP2K6, AMTN, C1orf115, CNTNAP3B, TGM2, B3GNT6, GSR, TBL1X, ALDH3B1, CD46, IL10RB, DUOXA2, TNFRSF11A, MGARP, UNC5D, SYT7, CAPN13, GGT1, TMEM125, NME5, CD86, CPM, LRRC25, TLR5, TMPRSS11D, CEACAM1, PGD, CASP7, SLC35C1, RYR1, SLC50A1, GLRX, PRDX1, CHRM3, KLHDC7A, HSPB1, PARD6A, TMC6, LGALS9B, IQSEC3, ADAM28, IL1RN, CCDC160, PRSS12, BBS12, SLC52A3, SECISBP2L, HES5, KLHL14, ENTPD3, C11orf96, ACE, SLCO4C1, A4GALT, RAB19, STAC, CAPN14, PIK3IP1, THEM6, STK17B, H3Y1, CACNB4, CST5, TM7SF2, TSPAN2, CMTM8, FCHO1, FGF12, SDHAF4, EYA2, ATP6V1G1, NEK4, RASGRP2, TRPV4, SPECC1, ZNF503, CARD16, MFSD6L, SLFN11, SMPDL3B, CPD, ENPP5, COQ5, GDF15, BMP4, TFPI, PLCH1, NUAK2, AHCYL2, GSDMC, DHTKD1, LSP1, B3GNT7, PELI2, TSPAN12, SLC2A10, HMGN5, EGF, FAM174A, C8orf74, MMP7, SLC40A1, GPCPD1, CYP27A1, MBOAT2, CXADR, CCK, LARGE2, FXYD3, FOXP2, SLC6A20, PSMB8, DTX1, NQO2, TRIM6, PTCH1, MID1IP1, BRINP1, MUC15, NTN1, IRF1, SESN3, MMP1, RASSF6, POC1B, SMCO1, ATL1, ZNF593, GPD1L, ELF3, DUSP5, MUC21, REN, NUDT12, BARX1, BATF2, IFI6, RASA4, PTN, ZBTB7C, HERC6, BEX2, CP, SPOCK1, PDE4C, ETNK2, C1orf226, XBP1, CRYL1, TLE2, B3GNT8, ERMP1, ZBP1, MDK, ACSL5, SRPRA, TRABD2A, RBM47, ALDH3A1, ROR2, PLBD1, GBP4, SLC16A7, USP46, FGF13, DNAI4, TMEM243, JCAD, ALOX5, NAP1L2, RASEF, PNMA8A, GPM6A, SLC37A1, UBXN8, ANKRD36C, CPE, ADORA1, ACKR4, TEC, HGD, STS, GALNT14, FMO4, FABP5, STAT4, TLCD2, BAALC, ASAP3, SCNN1B, SMIM1, NTRK2, TMEM221, SERPINI1, GOLM1, HPGD, SMIM30, ACE2, LIPE, UNC13B, NDNF, CNNM4, TMCO4, BCL3, ERN2, APIP, SLCO4A1, SEMA3E, AGFG2, CHST4, ATP10B, LPAR1, SEMA6D, CYP39A1, SLC2A13, RPS6KA5, UBXN10, NFAM1, MKRN2OS, NHERF1, APBA1, SLC12A8, KCNC3, GBP5, EEF1AKMT3, PSG1, SYTL4, TMEM74B, OAS3, ASAH1, GPR37L1, VWA7, CECR2, ACSL3, SHMT1, SEMA3A, NCMAP, CHP2, GPX2, ATP6V0A4, MSI1, IFI44, CYRIA, C17orf107, HHIPL1, L2HGDH, HEATR5A, CTSV, SLAIN1, HEPHL1, LGALS9, SCGB3A1, CHCHD10, GUCY1A1, CLDN10, HLA-A, MMEL1, CATSPERB, PRAF2, SYK, SORBS1, PRSS27, KRT2, RASSF2, SPTSSB, BCL2L15, SMOC1, NPL, PTPN3, LMLN, BMERB1, FER1L6, ETV7, PCGF5, WNK2, HLA-B, ESPNL, GCNT3, CLGN, NRN1, CTSO, RASAL1, SPP1, SERINC2, PLAAT2, SLC22A17, ACSS2, GOLT1A, LGALS7, LRFN1, CASKIN1, MCU, LRG1, SH3BGRL2, MAST3, ADA2, LHFPL2, KRT3, ICAM2, PRRG4, CKMT1B, ARSI, MYLIP, UPK1B, ACOT13, TGFB1, RGMA, ABO, HSH2D, CPNE4, FAM120AOS, TMEM182, CTBS, SLITRK5, PECR, ILDR1, KCNQ1, FUCA1, PPP1R3C, EIF4E3, CCDC88B, DNAJA4, SHLD1, FYB2, PTPRZ1, CHRNA7, MCTP1, PARP15, GPR143, TCEA3, GNE, SFXN2, PEX6, DRC10, NCALD, FAM131C, RNLS, OSCP1, SLC5A8, GNA14, SCIN, MPZL2, FMO1, FLVCR1, SLC7A8, BMP7, ERICH5, RAB27B, CENPM, PERP, LMO2, NQO1, TMEM156, MEIS1, PLTP, TRIM56, MYORG, RIMS2, AGR2, TENT5C, LGALS9C, TMPRSS2, PODN, WFDC5, GCHFR, CD40, SIRPB1, TMTC1, MGST2, COX7A1, FOLH1, POU2AF1, SMIM10L2B, NAPG, PLEKHH1, EHHADH, SNAPC3, RP1L1, TMEM184A, NME4, HS3ST6, SMAD9, IL7, RAB15, LPA, MYEOV, SKP2, MAP1LC3A, HMGCL, CHPT1, PARD3B, KCNK1, KRT13, TLR3, LUM, IL10RA, S100A8, UPK3B, ARL1, SAT1, KRTCAP3, AK7, CFAP46, SLC16A11, SPATA6, SDCBP2, BAK1, GK, UNC93B1, SELENBP1, CFB, VAV1, MID2, BSPRY, ISG20L2, RNASEL, PIGR, FOXA3, COX7B, TUBAL3, PRXL2A, HLA-F, NSUN7, FUOM, BEND7, SLC26A4, PPARG, MUC16, LZTS3, MAPK10, FN3K, CLIC6, DMRTA1, RAB17, SLC60A1, KRT39, CAPZA1, CTSC, SC5D, APOE, TBX19, YPEL2, GUCY1B1, PRKCD, TNFSF13B, IL13RA2, IL19, SPOCK2, SORCS2, ENDOD1, TBC1D30, CCN6, MINDY1, MPZL1, STYK1, NAPRT, TSLP, FOXO6, PPP2R2C, MAB21L3, FAAH2, CREB3L1, EPS8L3, ELOVL7, EMX2, TSPAN3, OAS1, SDC1, RAB29, SOSTDC1, NMNAT2, GUCY2C, SPAG1, LAMB4, WFDC2, S100A4, LAMP3, B3GNT3, PAIP2B, TLCD4, ALDH6A1, EPB41L1, FBF1, CD177, HLA-C, KCTD8, HLA-E, TSKU, ADSS1, PPP1R12B, ABCG4, TMEM165, HAMP, PIPOX, RFK, CRNN, CMYA5, ADGRL2, DOK1, PDE6B, PTPRH, VWF, CALCRL, ARL11, ACSS1, GMPR, P2RY1, E2F2, IMPA1, SUCO, SCCPDH, LYN, PPP1R16B, SLC9A2, CARD11, MILR1, PLEKHB2, GLUL, DHCR24, KIF24, KLF5, PIK3C2B, MROH8, DBT, IFITM2, LGALS8, FGFR3, RAPGEFL1, EPHX2, FAM107A, SMIM5, SLC12A6, POU2F3, SLC51A, ESRRG, KRT78, ACHE, APOBEC3A, TTC22, P3H3, IL15RA, TXNDC12, HSD11B1, COL4A3, TNFSF10, PREPL, SLC39A11, SCN4B, PROB1, SCARA3, GSTA4, CDC50B, BCO1, VWA1, SIX4, CTPS1, CLDN8, RTP4, TRPV6, CYP4V2, CLU, CST2, MET, IFI27, C6orf132, B4GALT4, KLHL30, TMEM169, FAM3D, SEMA4D, FRRS1, WARS1, ANXA9, HOGA1, TNFRSF10C, PADI1, INSL4, N4BP3, EEIG2, VNN2, SYNGR1, DHRS9, PAQR8, CYP2J2, CCNA1, MOCS1, ZNF648, NIPAL2, EHD3, SPTLC2, HPN, ENPP4, CSF2RA, CHKA, RNASET2
